Source: Rummagene, which extracts columns of genes from supplementary tables. Genes are given as human symbols even where the study used another organism, and not in the table's order.

Genes (185): FRMPD3 NUCLEOLIN PRDX3 EPB41L4B RPL14 RPL13 MRPS7 RAN ADAM11 PSMD4 ZNRD2 TMEM33 MED20 SBSN PRPF38B SYBU KCTD17 ICAM2 EBNA1BP2 SPIN3 OR51G1 RPL29 KRT2 CMBL IQGAP3 WDR77 DTYMK PITHD1 MOB2 MTMR2 JAK1 DSG1 RPS9 ERCC6L2 KIF14 CEP128 PLEKHG5 RAB7A SLC27A1 DCD PCBP2 CXXC1 RFC1 STK38 BCLAF1 TDRD5 RPL8 EP300 POLR2E ZFYVE9 UFSP1 PPP2R3A HSPD1 TSEN34 SLC3A2 DAP3 SERBP1 RPS8 RPL13A TSN RPL7A PCBP1 CLK4 ATG101 PSMA4 MACF1 VBP1 BTK KRT9 KRT14 HPRT1 PCMT1 CCDC141 MDN1 GID4 SCP2 MAD2L1 PPAN TSPOAP1 NLRP13 APIP RFX7 KRT16 GSTP1 NVL MYH3 SACM1L EIF3K SACS KCTD2 RPS4X ZFR THRAP3 CCDC60 HNRNPH1 KRT1 MYO9B WDPCP NFU1 CYLC1 ESPL1 GRB2 CBX1 COMT RPL19 HAP1 BAG2 ALG5 CLN6 CERKL ADAM22 STK38L ELL TBC1D32 EEF1G MSRA RYR3 TRIM21 KCTD5 CTIF KIF27 ABHD14B RASD1 KIF11 RAPGEF2 PRPSAP2 RPL6 RPL10 LTBP1 PSMA2 NUDT16L1 TOP2B ZNF536 PPP6C ZNF831 GART ALB PRDX1 TUFM ANKRD60 HSD17B10 RAB5C PGRMC1 NUDT21 RPL18 SLC25A5 TENM4 PCLO RPL9 CHLSN HNRNPK SCARA5 ZC3H3 SH3PXD2B DBF4B PPM1B APOB HJV METTL3 CLNS1A C12orf60 PSMD10 TECR PCDH9 CEP70 TRAPPC10 SCYL2 MMAA HSD17B12 TET1 RPL30 MCM5 KRT10 PLXND1 KRT5 TUBB8 PCOLCE POLR3E RPL15 BORCS5 OSBPL1A E2F7 GLO1 SLC25A6 PIWIL4
Column: mmc1.xlsx-KI-6_peptides-Gene_names
Caption: Supplementary Data

Genes (138): PCMT1 RANBP1 OR4Q2 POLR2E YIF1A MRPL24 PYM1 SLC25A26 RBMX RPL15 GGT7 FAHD1 RPL10 RPS3 RPA1 RPL10A DSP FAM149A KRT5 RPA2 IMPG2 TSN TPI1 MTX2 MMD H1-10 YAE1 KRT14 EIF4E2 DST HTR3B PABPN1 NDUFV2 PTBP1 HSD17B10 GRB2 ZNF518B FGD5 ILF3 CHCHD3 NUDT21 HPRT1 KRT2 RPL14 CHTOP LSM14A LYPLA2 HSPB1 SCAF4 TRAPPC4 SUPT3H TECR XPO4 UFSP1 TUFM ZMYND8 VPS28 EPB41L4B HNRNPA2B1 KIF23 UBE2S MRPS7 EIF4E PRSS1 SRSF9 RTRAF TMEM80 PARP1 RASSF1 SLC25A5 CBR4 MRPL16 YWHAG BROX PRKAG3 EXOC7 NCAPG2 LTAP1 MRPS34 UCHL1 GTF2I DCD SRSF10 RPS9 PVR NGF KRT10 RPS8 NR1D2 ATP5PB CSNK2B CR2 TAC1 DUSP4 PSMA2 GTF2F1 SRSF7 RPL24 DHRS4 POP4 NQO2 GAR1 NUDT16L1 EWSR1 MRPL9 TAF10 RPS25 C2orf68 SERBP1 SLC25A10 SCAF1 RPL13 NRG3 KRT1 KRT9 RPL18 RPS17 INHBA PSMB7 DDX6 CALML3 BAG2 KAT2B NTMT1 FUS SPATA7 BMPR2 ALB MNX1 TRA2A PPP1R9B CHGB PGRMC2 RPL19 PRDX3 MIB2 PEX11B SRSF1
Column: mmc1.xlsx-SH1-1_peptides-Gene_names
Caption: Supplementary Data

Paper: PMC9168615
